Source: Rummagene, which extracts columns of genes from supplementary tables. Genes are given as human symbols even where the study used another organism, and not in the table's order.

Genes (5): C2, C3, C6, C5, C7
Column: 41598_2024_Article_60984.nxml-Table_1-Level_of_injury

Paper: PMC11068768
